Paper: PMC11703093
Source: Rummagene, which extracts columns of genes from supplementary tables. Genes are given as human symbols even where the study used another organism, and not in the table's order.

Column: pbio.3002950.s046.docx-0-Figure_number_in_reviewed_manuscript
Genes (18): RPS24, RPS13, RPS29, PSMD1, RPS28, RPS20, RPS18, RPS27, RPS16, RPS21, RPS15, RPS23, RPS25, RPS26, RPS17, RPS19, RPS5, FAU
